Paper: PMC9247236
Source: Rummagene, which extracts columns of genes from supplementary tables. Genes are given as human symbols even where the study used another organism, and not in the table's order.

Column: mmc1.pdf-197-Unnamed_4
Caption: MMC S1
Genes (6): WHRN, GNE, MMP12, CASP4, MCAT, CD44

Column: mmc1.pdf-202-Unnamed_8
Caption: MMC S1
Genes (5): CD44, MCAT, CASP4, GNE, MMP12
